Paper: PMC11863812
Gene lists read by software from the paper's tables and supplementary files (Rummagene). Names were converted to human gene symbols, whatever the organism studied; row order is not kept.

Column: mmc3.xlsx-EV-C_set-Gene_Name
Genes (282): FBXL5, BUD31, ALOX5AP, TCL1A, ZFP36L1, ARHGAP25, PPP1R18, EIF1B, MYL12B, NHERF2, ABHD17A, PDLIM7, LSP1, ATP6V0D1, NUTF2, STX3, LAMTOR1, MCRIP1, FERMT3, GRK6, EIF4B, SPON2, ACP1, FKBP8, ACTG1, STARD3NL, ATP6V1E1, EME2, CD74, CD53, UBE2L3, TMEM14B, GNAI2, RAD23A, RAD9A, FAM32A, JSRP1, CASP1, CDKN2D, TSPAN32, PDXDC1, TRAPPC2L, RGCC, ZYX, VPS28, CCDC85B, MMP25, CIRBP, RPL4, PGD, GP9, PTCD1, SRSF9, ILF2, CORO1A, PSMA7, BRI3, CLDN5, SHARPIN, ACTB, DUSP1, TMEM140, CTSD, NCOA4, SMIM3, TUSC2, IMPDH1, CTSA, ATP6V0B, ABI3, CIB1, MT-ND1, BIN1, ICAM3, OSTF1, H2AZ1, CXCR1, CTSW, NCF4, SNX22, CEBPB, PPIF, PSME3IP1, UBC, CTBP1, PCNP, SLC25A5, KRT1, SMOX, EHBP1L1, CCT7, RAB11B, SNX3, FCGR2A, CLIC1, RUFY1, TNFRSF10C, AK2, CRIP2, MS4A6A, RBM38, UBL4A, GUK1, ISCU, PDAP1, JUND, DYNLRB1, SPI1, PLTP, LILRA2, DAZAP2, ARF4, MYD88, ACSL1, DPEP2, PARK7, SLC25A3, CHLSN, CNPY3, NCF2, TUBB4B, H3C10, TCIRG1, MRPL27, PGK1, UCP2, CNBP, ARF6, UBB, EIF5, ARRB2, HLA-DRA, HLA-E, SLC25A39, TRIR, RPA1, CAPZB, MYL12A, SYNGR2, SARAF, SDCBP, PIAS1, MIMS2, CA2, CST7, IL32, CAMP, COMMD7, H3-3B, BNIP3L, YWHAQ, PFKL, LAMTOR2, CHMP3, MAD2L2, AOAH, BEX3, DEDD2, GGTA1, ARL6IP5, ATF4, ITM2B, CCND3, RNF166, AGTRAP, DPH3, COA3, PRDX2, LAPTM5, PGRMC1, SAP18, RPL6, IER2, PYCARD, POLR2E, GSDMD, PRKAR1B, MSRB2, BCL2L1, SRGN, ILK, RNF187, ABLIM3, EFHD2, DEF8, PPP1R15A, JAML, ALAS2, PPP1R11, PTGS1, RALB, HLA-C, ACRBP, PTCRA, GNG2, PRELID1, CHCHD2, MSRB1, LTB, JPT1, GTF3A, HLA-DPB1, NFAM1, ARF1, ALPL, TBC1D10C, HLA-A, VSIR, HNRNPA1, SNN, NCF1, IFIT2, PSMC5, H3-5, AP2S1, ALOX5, TSC22D1, ABRACL, RARA, RPS6KA1, SNX32, TUBA1B, UBE2L6, TSEN34, PSMB1, CRYL1, PHC2, TSC22D3, CA1, RGL4, EEF2, FLI1, PPCS, CYC1, HMGN2, CFL1, TRAPPC1, GSTP1, PDZK1IP1, GRK2, RBM17, STXBP2, MAX, LIMD2, TMEM50A, MACROH2A1, NDUFA8, PSMB10, CCL3L1, TMEM230, FPR1, TMEM219, B2M, RASSF5, RAB8A, EPHA1, CD300A, SF3B6, WBP2, NENF, NR1H2, LAMTOR5, RILPL2, GIMAP4, ODC1, SMAP2, USP10, PTPN6, DNAJA1, UBN1, AKAP19, CALM1, HCLS1, GTF3C6, RAC2, SOD1, PRDX6, TERF2IP, TIMP1, VIM, FGR, SRM

Column: mmc3.xlsx-ER_Set-Gene_Name
Genes (285): MRPL49, PAPSS1, MFNG, SPAG7, P2RX5, ELOVL2, THOC3, DSTN, CPQ, CENPU, RFXANK, TENT5C, MRPS9, FLOT2, TSC22D4, CMPK1, CNRIP1, ATF5, IFNGR2, VPS39, CD300H, SGF29, HHEX, RPA2, IRF1, GORASP1, TMEM192, ZNF296, MYO18A, GABRB1, HSPBP1, FBXO5, HIF1A, WDR43, IFI16, ATP6V1B2, DNAJC9, PLIN3, FBXW10, PSTPIP1, MVD, MRPS18A, ZNF487, SLC5A11, TEKT5, LILRA6, BRINP1, OGFR, MTARC1, PDCL3, TBX21, YEATS4, LST1, HDDC2, ELAPOR1, FRAT1, SEPHS2, SUPT4H1, KLRF1, PSMB2, LPCAT2, MOSPD1, ALOX5, SMIM1, TFCP2, GIPC1, KRT10, YPEL4, CAB39, STX1A, RHOB, SIGLEC6, FAR1, POLR1D, NINJ2, RIMKLA, SLC1A5, DHX32, CENPI, EIF3C, ADIPOQ, GMFG, ARRDC1, MRPS17, FRMD8, MRPS2, OTUD5, MFSD1, ARHGEF6, PLBD2, RABGEF1, GORASP2, HARBI1, TARS1, TEDC1, DDO, TCEAL9, F13A1, MRPS18B, MED20, PUSL1, COPZ1, CX3CR1, USP39, ITIH6, DEF8, SAFB2, HCFC1R1, HAUS1, MMAB, LDAF1, DDX19B, ZNF124, SLAMF6, RFX5, ALDH9A1, CCZ1B, OR8S1, LAX1, STRN, NDRG3, CNP, PRRC1, PEX6, ADGRG1, P2RY11, CRTC2, CHCHD6, MAP4, FARSA, NDUFS8, AP5B1, CNOT8, ARRDC2, TLE4, BEND2, EOLA1, CDK2AP2, CCDC186, ELAC1, GNS, ARFIP2, COL11A2, NUDT3, GALK1, FGFRL1, BAK1, QDPR, MAP2K3, NBDY, BORCS6, CHRAC1, XK, UVRAG, CEP55, WDR54, ZSCAN9, RINL, SPIN1, PRPF38B, PPP1R35, TBC1D15, GRB7, MRPL13, PGAM1, PEBP1, VRK3, ADISSP, VBP1, CITED4, THEM6, MTRFR, GSTM4, RHNO1, ADAD2, ASTE1, TMPO, SLC22A4, NAIF1, POLD3, VPS51, RMI1, TNFRSF10B, ILF2, BRMS1, RHOQ, PTTG1IP, ZNF550, ZNF880, MRPS26, ZSCAN16, RBP5, BLOC1S1, NTAQ1, DYTN, DECR1, SNX22, CLCN1, DUSP23, PLEKHO2, LSM4, GINS3, XNDC1N, ADI1, PROSER2, B3GNT6, NUB1, WWOX, C19orf38, ZSCAN26, AKIP1, EDEM2, PSMD10, TMX2, HNRNPA3, ABITRAM, DOK3, ERI3, ELOF1, CFAP52, ZMAT2, TES, PSMD3, APBA2, SH2D4A, GCLM, TUFM, SRP9, GALM, PLIN1, PLEKHA6, SELENOM, DSCC1, STRAP, RAP2B, EVA1C, SRSF9, VPS37B, GPR27, KAT5, UBA3, POLR2C, ZNF676, HMGN4, AQP9, GAS2L1, CNPPD1, ASGR2, IFNAR1, EIF2AK1, MAD1L1, SNRPN, UFSP2, ZNG1B, USB1, TRMT2B, UBE2Z, PIK3R5, HPD, SLC25A44, SHF, UBE4B, OXR1, VEGFB, SCP2, H1-2, PROCR, MRPL32, TRIM39, FFAR2, VAMP3, DPP7, DIMT1, OSBPL8, GINM1, BUB3, ETHE1, NFE2L2, PTGS2, DDX18, CFAP161, RPN2, CBY1, POP5, TEAD3

Column: mmc3.xlsx-EV-C_M_vs_NM-Gene_Name
Genes (369): TMEM41B, ADI1, MAFK, HSD17B10, UBE2J1, SRP19, DUSP11, TSPAN4, VN1R2, CCNP, TMEM208, CLCC1, CSTF2T, GPR68, APH1A, NCF1, CCDC17, MED12L, CMTM6, TGIF2, ZNF728, KLRC4-KLRK1, ATP6V1E1, FAM217B, GATD3, FAM174A, SLC13A2, GPR142, CCDC116, FXYD5, ZNF7, NUTM2F, GRN, ZC3H7A, ZC3HC1, KLF1, DOK3, PIGF, FAM90A15, FCHO2, ARHGAP18, ABRA, ART4, RSL1D1, MED21, CDKN2AIP, C16orf46, CHMP7, CD164, LCN8, UBE2H, GLUL, ARL5A, MOCS2, CCNY, G0S2, CXCL8, BMP8B, GLT8D1, GRID2, MCAT, UQCRC1, PSMA2, CD24, UBL7, DYNC1LI1, LEPROTL1, PGD, APLF, CLEC2B, LMAN2, TMEM59, SHB, MED6, GATA6, EID1, SMIM12, HNRNPH3, SPAG17, PKLR, IL2RG, RNF38, LYST, SNRPE, ABHD10, GAL3ST1, CXCR1, LGALS9C, GAD2, TNFRSF4, RETNLB, USP25, BCL2A1, DEFA4, FMN1, TSN, SREBF1, MRGPRX2, F13A1, RPS6KA1, NPL, DOHH, VPS26B, DSN1, PI3, NMI, CEBPD, FAM50A, CSTF1, LRRC61, MRM3, IFIT1B, ECRG4, IKZF5, FDPS, SSBP4, LSM2, REEP2, IRAG1, CKB, RFXAP, GTF3C6, COLGALT2, TMX2, CDADC1, ALPG, YPEL5, BIN2, LRRC71, TMEM50B, ARHGEF6, OR10A6, PYHIN1, RIC8B, MRGPRG, NMT1, ARID4B, JADE3, MICU2, DUSP12, MRPS18A, NAIF1, USP31, PIGX, CCRL2, FANCF, TNK2, ATP10D, SNX20, GTF2E2, TM4SF4, FASTKD4, CCL3L1, STARD7, CHST15, VBP1, ZFAND2A, CT45A1, INAFM1, CDA, H4C6, ZNF561, GCA, SMIM17, LRRC25, CD27, MT1F, TMEM60, POP7, GRM2, IL2RB, EIF6, IL22RA2, LINGO4, UBE2V1, ORM2, POLR1C, GKN2, HOXB13, SPCS3, GSDMD, TMEM191B, NDN, C16orf96, NEK7, DGAT1, CLIC2, ARHGAP9, ACTR3, MCFD2, CNPY3, EIF2S2, ZDHHC4, CBR1, ZNF132, CDC20B, CCR5, OSTM1, DMRT1, C17orf67, TMEM38B, GOLGA7, ARID4A, HMGN1, FBXL5, THTPA, CTF1, CD14, SPATA1, SMIM10L2B, SNX4, PTP4A2, FUCA1, C6orf62, HMGN4, CORO2B, EXOC6, FBXO6, CD63, GPR150, ZNF888, TRAPPC1, NOXO1, AMFR, QPRT, SYT4, SLC35G5, TTC4, CENPP, TNFRSF1A, RNF145, TPGS1, CYTH4, PABPN1L, SDF2L1, AADAC, CPNE5, CTTNBP2, ZNF107, PPP1CC, CCL21, PMS2, CCDC106, TICAM1, TRAPPC2B, KIAA2013, PNCK, ICAM2, CYB5R4, MRPS12, FCN1, BORCS8, IMPDH1, CRYBB1, HERPUD1, SLC36A4, ARF6, LPCAT1, GRM8, FKBP1B, SH3BGRL2, DAZAP2, CNN2, PINK1, JCAD, SMC5, IMP4, BORCS5, RTN4R, SLC45A1, TRIM47, AQP8, BLOC1S5, DNAJA1, SLC10A4, TIMM8A, MRPS2, TRMT6, SASH3, PAFAH1B2, FAM90A1, CRABP2, TMC8, MLYCD, OPN3, UGT1A6, PSPN, PAOX, ENTPD2, FUNDC1, OR8G1, MYL9, ANXA11, MTMR14, POMK, RHO, HBB, MDH2, MKKS, ELOA2, HDAC3, WNT11, TEX28, NDUFS3, CEACAM16, MYO1F, HLA-E, SART1, NOSTRIN, CD47, KHDC1L, ZBTB6, AP2M1, RNF11, FAM219A, SRPK3, ELOVL1, SLC66A3, BEX4, SEPHS1, ZNF714, TPD52L2, MINDY4B, TRABD, SLC25A11, PATZ1, ARHGDIA, ZNF502, EDEM2, CDC42SE2, ACHE, PTPMT1, KCNJ2, TEX53, PSMA4, DPEP1, TRNT1, P2RY1, ZNF622, PACSIN3, ASPDH, ZNF696, TFEC, TCEAL5, H4C8, RPL24, RFX7, POLN, RILPL2, PIP4P1, ZCRB1, C15orf62, ARAF, RBM15B, CDC42EP3, SRP14, COMMD10, FOXH1, DNM2, GPHRB, DUSP1, OR1L1, SUPT4H1, ZNF691, BAG4, EFEMP1, MDK, HIKESHI, BLOC1S2

Column: mmc4.xls-pantherGeneList_320-Extracellular_exosome_GO_0070062
Genes (84): PDZK1IP1, BRI3, CORO1A, PGD, EEF2, STXBP2, PRDX2, NHERF2, ARF1, B2M, HLA-A, SOD1, RPL4, ICAM3, ATP6V0D1, RAB11B, PTGS1, PSMA7, CTSA, CHMP3, H3-3B, YWHAQ, CA1, HLA-E, TUBB4B, ATP6V1E1, AK2, MACROH2A1, HLA-C, ARF6, ARF4, PARK7, TIMP1, PGK1, HNRNPA1, LSP1, SPON2, FERMT3, CD74, H2AZ1, ACTB, ITM2B, CIB1, PRDX6, CA2, ACTG1, STX3, UBB, GSTP1, RALB, CTSD, NUTF2, SNX3, RAC2, SDCBP, SLC25A3, DNAJA1, CFL1, CLIC1, MYL12A, SYNGR2, HLA-DRA, GNAI2, VIM, CD53, GNG2, ALPL, ACP1, MYL12B, PTPN6, RAB8A, CD300A, VPS28, PFKL, CCT7, CRYL1, KRT1, FGR, PSMB1, PSMC5, UBC, CAPZB, LAMTOR1, CAMP

Column: mmc5.docx-0-Gene_name
Genes (6): CLIC1, MYL12B, NCOA4, H2AZ1, PDAP1, RAC2
